Paper: PMC7423715
Source: Rummagene, which extracts columns of genes from supplementary tables. Genes are given as human symbols even where the study used another organism, and not in the table's order.

Column: v1.xml-Table_1-Formula; v1.xml-Table_3-Formula
Genes (7): F5, F9, F8, ATP5PF, F3, F7, F2
